Paper: PMC8055015
Source: Rummagene, which extracts columns of genes from supplementary tables. Genes are given as human symbols even where the study used another organism, and not in the table's order.

Column: pcbi.1008329.s021.xlsx-S7_Table-gene_name
Caption: or the response to shRNA-KD of PTBP1 was statistically significant (Q-value<5%) and substantial (|Δφ|>0.05) (**S7 Table**)  miSS reactive to PTBP1 KD and OE.(XLSX)  Click here for additional data file
Genes (45): AKAP8L ANAPC5 ASB1 ATP6V0A1 B4GALT3 CATSPER2 CDCA2 CEP78 CHFR CIZ1 CTDSP2 DNAAF19 DOCK7 DPF1 DPM1 E4F1 ENOX2 FAM120A HDAC4 KLC1 MAGI1 MUTYH MYO19 NAB1 NPHP4 NUDT4 PAXBP1 PDCD6IP PHRF1 PSEN1 PTCD1 QKI SHF SHROOM1 SLC26A6 SLC29A1 SMARCB1 SMUG1 SNX5 STK40 STRADA SYNJ1 TNS1 UBFD1 UROD

Column: pcbi.1008329.s019.xlsx-S5_Table-RBP
Caption: peak (Fig 3D). We summarized the data on co-directed and anti-directed miSS-RBP-tissue triples in (**S5 Table**)  miSS-RBP-tissue triples.(XLSX)  Click here for additional data file
Genes (31): AKAP1 APOBEC3C CPSF6 DDX21 EFTUD2 FMR1 FTO FXR1 G3BP1 GRSF1 HNRNPA1 HNRNPC HNRNPU HNRNPUL1 IGF2BP2 MTPAP PCBP1 PHF6 PRPF8 PTBP1 PUS1 RBM15 RBM22 SAFB2 SBDS SF3B1 SF3B4 SRSF1 SUPV3L1 U2AF1 U2AF2

Column: pcbi.1008329.s019.xlsx-S5_Table-gene_name
Caption: peak (Fig 3D). We summarized the data on co-directed and anti-directed miSS-RBP-tissue triples in (**S5 Table**)  miSS-RBP-tissue triples.(XLSX)  Click here for additional data file
Genes (51): ANAPC5 ANKRD54 ARFGAP1 ATP6V0A1 ATXN7L3 B4GALT3 C2CD5 CEP131 CLCN6 DDX56 DPM1 DRAM2 DRG2 EPN2 ESYT1 GDPD3 HNRNPH3 HNRNPUL1 HSCB IMMT IP6K2 KHDC4 KLC1 LSM7 MAP4K4 MORF4L2 MRPS28 NME4 NOTCH2NLB OPTN PAXBP1 PDLIM7 PPP4R3B PRKCSH PTCD1 PTOV1 PWWP3A QKI RAD52 RBM26 RSRC2 SLC25A39 STAU1 TAF15 TATDN3 THBS3 TOPBP1 TPX2 USP39 XPO7 ZNF133

Column: pcbi.1008329.s020.xlsx-S6_Table-gene_name
Caption: splicing regulation that is co-directed with RBP expression and supported by an eCLIP peak (**S6 Table**)  Predicted cases of miSS regulation by RBP with eCLIP support.(XLSX)  Click here for additional data file
Genes (5): HNRNPH3 MORF4L2 PTCD1 QKI RSRC2

Column: pcbi.1008329.s020.xlsx-S6_Table-RBP
Genes (5): EFTUD2 PTBP1 SRSF1 U2AF1 U2AF2

Column: pcbi.1008329.s018.xlsx-S4_Table-RBP
Caption: available eCLIP experiment [43] for each RBP. This confined our scope to 103 RBPs (**S4 Table**)  Accession codes for samples of shRNA RNP KD and eCLIP.(XLSX)  Click here for additional data file
Genes (103): AARS1 AATF ABCF1 AKAP1 AKAP8L APOBEC3C BCCIP BCLAF1 BUD13 CPSF6 CSTF2 CSTF2T DDX21 DDX24 DDX3X DDX52 DDX55 DDX6 DHX30 DKC1 EFTUD2 EIF3D EIF3G EIF4G2 EWSR1 FAM120A FASTKD2 FASTKD4 FKBP4 FMR1 FTO FUBP3 FXR1 G3BP1 GEMIN5 GPKOW GRSF1 GRWD1 HNRNPA1 HNRNPC HNRNPK HNRNPL HNRNPM HNRNPU HNRNPUL1 IGF2BP2 IGF2BP3 ILF3 KHDRBS1 KHSRP LARP4 LARP7 LIN28B LSM11 MATR3 METAP2 MTPAP NCBP2 NOL12 NONO NPM1 NSUN2 PABPC4 PCBP1 PHF6 PPIG PPIL4 PRPF8 PTBP1 PUM1 PUM2 PUS1 QKI RBFOX2 RBM15 RBM22 RO60 SAFB2 SBDS SERBP1 SF3A3 SF3B1 SF3B4 SFPQ SLBP SRSF1 SRSF7 SRSF9 SSB SUGP2 SUPV3L1 TAF15 TARDBP TIA1 TIAL1 U2AF1 U2AF2 UCHL5 UPF1 UTP18 XPO5 XRN2 YBX3
